Paper: PMC10912450
Gene lists read by software from the paper's tables and supplementary files (Rummagene). Names were converted to human gene symbols, whatever the organism studied; row order is not kept.

Column: 41598_2024_54480_MOESM3_ESM.pdf-6-ATP5F1B
Genes (12): PRSS1 CKB IDH2 LDHB PYGB GAPDH GSTP1 ILK LDHA MDH2 TGM2 TPI1
